Source: Rummagene, which extracts columns of genes from supplementary tables. Genes are given as human symbols even where the study used another organism, and not in the table's order.

Genes (5): BCL2, BAK1, ATG4D, BCL2L11, ATG5
Column: fonc-07-00255.nxml--Protein
Caption: may also occur in the development of drug resistance. Many miRNAs including miR-15/miR-16, miR-125b-5p, miR-1**3**  The interactions of miRNAs with cell death-related proteinsBCL2BAK1BIMp53Fas-ligandBeclin 1ATG5ATG4D

Paper: PMC5674931
